Paper: PMC9631073
Gene lists read by software from the paper's tables and supplementary files (Rummagene). Names were converted to human gene symbols, whatever the organism studied; row order is not kept.

Column: ADVS-9-2204097-s002.xls-Table_S2-Table_S2_Gene_signature_of_CMS_subtypes
Caption: organoids. Black scale bar, 200 µm. Red scale bar, 100 µm. See also Table **S1**  Supplemental Table  Click here for additional data file
Genes (471): AXL, BASP1, WASF3, MT1X, GRAMD1B, SMARCA1, CDIP1, SLC7A11, PLTP, FGFR1, MYL9, CYP3A5, SYNE1, ANK2, CDHR1, SNAI2, NRXN3, ADGRG6, PMEPA1, CALB2, MEP1A, F2R, TFF1, ANTXR1, SMO, STAT1, AOAH, SRPX2, PDE9A, TFCP2L1, TGFB1I1, ANO1, UBE2L6, SAMD9, MUC2, NUAK1, ASCL2, CDX2, DPYSL3, LAMB2, AOX1, MAOB, GPR176, SERPINE1, TNS4, SNPH, TNFRSF11B, SERPINB5, AHNAK2, TLE2, COL18A1, HUNK, ZFHX4, ATP8B2, MOCOS, CADM1, LRP4, HSPG2, EPHB6, TRIM29, ARHGEF17, MICB, SLC9A2, SLC2A3, TUSC3, ZBED2, SLC9A3, RGL1, GAD1, NAV3, GPC1, KLK10, STRA6, ADAM19, LARP6, HDAC9, CDH2, CTSV, PTPRO, SV2A, SCNN1A, CCL24, CFTR, LAMA2, IHH, CTSE, GABRE, CXCL5, TSPAN4, GPRC5B, ANGPTL2, IGFBP6, NID1, NOX1, CA9, IGFBP2, C14orf132, WNT7B, FSTL3, APLP1, SPOCK1, ATP2A3, TFAP2A, MAPK12, TNFAIP2, IFI6, GNG4, FAM174B, MX1, C2orf72, PCLO, TENM3, AKAP12, NOTCH3, NRP1, IRF1, FOSL1, CADPS, PTGER2, WWC2, FOXA1, PKD2, SPINK1, TNS1, SGCE, ITGA5, LAMA4, HSPB8, PI3, SERPINF1, ISG15, SCG2, CXCL14, PLCB4, KHDRBS3, CLDN15, CYP1B1, ATP1A3, SCN5A, LGALS4, RAMP1, SCARA3, SGK2, IFI30, BCAT1, DPP4, RHOF, LOXL2, TFF3, ICAM1, APOL1, TBC1D9, RAB3B, RUSC2, CDHR2, CEL, SATB2, ABCC2, SPON1, CALB1, PCDHGB5, AGR2, KYNU, BIRC3, TIAM1, SORBS1, SYNC, MCTP1, GAL, TTC28, QPRT, AMIGO2, LTBP1, DAPK1, DBN1, CRIP1, EEF1A2, PCCA, TPST1, KRT23, RARRES1, EML1, GGH, FAM13A, MT2A, KIAA1549L, MLPH, CYP24A1, GLI2, ALPP, RDX, BLVRA, EREG, PTPRS, ABCA3, FHL1, OSMR, IFIT3, IL1R2, LEF1, SEMA7A, RUNX2, PLAU, DPEP1, SRPX, NR1I2, GAS2L1, ALDH1L1, FARP1, CPNE7, SLC43A3, SKA1, TAP1, GLI3, L1CAM, EVC, PHLDA3, TMEM47, PTPN13, COL6A1, WWTR1, PADI2, ENO2, SYT11, APOL2, ABCA1, FLNA, FBXO2, FGFR2, GUCY2C, FZD10, FERMT2, CPS1, LBH, GLS2, RBMS1, DRD2, PSMB9, ALDH1A3, DKK1, PTPRU, VIM, ABCB1, TPM2, CDH11, AQP5, LCN2, IL1R1, NRP2, AKT3, CLIP4, LOX, FZD1, MPP1, MAP1A, GEM, PTPRD, SLC39A8, FSCN1, SLC1A1, OAS2, ZBTB7C, SMAD9, FAM169A, MAP3K12, SPON2, MAOA, PRSS12, PLLP, COL9A3, GPA33, CLEC11A, ADGRF1, PTPRM, COL4A2, CLSPN, KLF4, CRABP2, TCF4, PIWIL1, LY6G6D, MYRF, QKI, SESN1, CHST3, IFIT2, EMP3, ANXA6, TUBB6, TYMS, BICC1, RUBCNL, DLC1, SLC4A4, AP3B2, BMAL2, ARID3A, OLFML3, TNNT1, ZEB1, VAV3, WNT11, ARSJ, SLCO1B3, FKBP10, SLC1A3, PMAIP1, COL16A1, CHST11, KRT6A, ENTREP2, PALLD, OBSL1, OLFM4, ALDH1A2, MRC2, ACSL6, BMP7, TSPAN6, INHBA, FOXJ1, CXCR4, PNMA2, HSPA4L, PMP22, OASL, SIRPA, MDFIC, DZIP1, DACH1, PRUNE2, CYBRD1, CST1, PBK, SECTM1, CACNG4, MFGE8, ADGRB2, MYH10, COPZ2, PPP1R9A, ALDH3A1, S100A4, NTSR1, FADS2, PLAC8, APOE, MMP14, TIMP2, UPK2, CYP2B6, CEBPA, ANKRD1, MTCL1, CHP2, PAPPA, PCDH7, LY6E, TRPV2, FBN1, VGLL3, UCHL1, CA12, PCDHGC3, ID4, UGT1A8, RAP1GAP, SLC4A3, RNF43, NALF1, SERPINA1, PLA2G4A, CAB39L, DMD, MPDZ, ITPR1, XAF1, BCAS1, NR3C1, PDLIM7, RASSF8, ERN2, ENGASE, DSC3, JPH2, IFIT1, IGF2BP3, ID1, LTBP3, GCNT3, DTX3, CRMP1, PDLIM4, APBB1, TIMP3, HSPA2, DDC, AQP3, ATP2B4, TRIB2, FILIP1L, VGLL1, CKB, PLK2, BAG2, ARMCX2, SELENBP1, TM4SF4, SYNPO, BST2, MRAS, UST, MATN2, FNBP1, RBP1, STMN3, THBS1, ETV5, LYZ, OLR1, ARL4C, TGFB2, FST, A1CF, GNE, MYO5A, EPHA4, CXCL8, ATP8A1, AREG, COL6A2, PCDHGB6, PRF1, CNTNAP1, CRIP2, MAP1B, SYDE1, RAC3, NMU, RAI14, CREB3L1, ST3GAL4, RGS4, CST6, FRAS1, KLK11, LOXL1, DUSP4, CD55, MCC, RAB27B, MME, PLEKHO1, HSD17B2, ELAPOR1, KRT20, UNC5B, KCNK1, ANXA13, ADAMTSL4, PPP1R14D, KRT17, FBLN1, PIGR, CTSL, FABP1, CPLX2, FLNC, FDXR, GPX3, HMGCS2

Column: ADVS-9-2204097-s002.xls-Table_S5-Table_S5_CMS_centroids_for_CMS_classification
Caption: organoids. Black scale bar, 200 µm. Red scale bar, 100 µm. See also Table **S1**  Supplemental Table  Click here for additional data file
Genes (610): ZNF573, ULBP2, RASL11A, GALNT8, PROSER1, SFXN1, PDSS1, ALYREF, BMAL2, MYLK, PNMA2, TRIM13, DDR2, NUP50, CHST5, PLA2G4A, SECTM1, TPX2, PRKCI, SULF1, AQP1, COL1A1, SLC35G1, TM9SF4, TNFAIP8, AGR3, MARVELD3, PLAGL2, RNF183, INO80D, FN1, MYC, RAB32, RNF144B, SLITRK6, DPT, DPEP1, PDK3, ABCB1, KLK11, HOXD1, AIF1L, FAM217B, FCGBP, CXCL14, NUF2, TRPM4, LHFPL6, ARMCX1, MDM4, TBC1D9, BUB1B, RAD51AP1, PRELP, ANK2, CRYAB, ASPM, CCDC68, TNC, MCM10, ACTA2, IER5, RLN2, LDLRAD3, CENPK, KCTD12, CXCL12, BICC1, PM20D2, RAB26, BCL2L14, TSPAN6, MOCS3, ISG20, CYTIP, DUSP18, FBLN1, CDC14B, MICB, FJX1, FSTL1, MAPRE2, GATAD1, TNFAIP6, PPP1R3D, HMMR, HOOK1, ALOX5, SPATA2, PDGFC, MYB, IRF1, JUN, CXCL13, PLAGL1, RABAC1, MAD2L1, IL1R2, PURA, ABAT, RAMP1, HTR2B, CLCN3, MIS18A, MBD1, GNA15, ZMYND8, STIL, FANCD2, CDCA2, CEL, IGF1R, MYL9, COL5A2, MRGPRF, CDC25C, GAS2L3, ANXA1, CKS2, TCN1, GBP4, HSPA4L, CADPS, SBNO1, RNASE4, E2F8, OXCT1, TOP1MT, ZC3HAV1, RACGAP1, STMN3, NR1I2, GPR15LG, CENPE, PRC1, DLGAP5, BNIP3L, CA12, CACNA2D2, TCEA3, RNF114, NUSAP1, PPP1R14D, BOC, HNRNPH1, FXYD6, SMC2, PRPF39, HMCN1, ITLN1, EIF6, BCL2L15, RUBCNL, GNG4, PPP1R14C, MORC4, KLF9, ZNF148, ERP27, C4BPB, PIP5K1B, ATP2C2, PTTG1, ZNF704, IFI6, S100A13, TTK, IGF2BP3, FBXO6, RHBDL2, SAMD12, S100A16, ECM2, GPR143, NFIC, NEK2, E2F7, KCTD1, ASRGL1, GALNT6, SEMA3C, GTSE1, AFAP1L2, CYP2B6, HNRNPL, FBN1, SKP2, TK1, RASD1, RARRES1, TBX3, AXIN2, PRF1, ADGRG6, ARHGAP24, PTGER2, ISX, FOXA3, KLK12, IFI16, NEXN, AKAP12, HEPACAM2, GEM, ATP9A, AEBP1, DDC, SPINK4, SPIN4, MGP, TRIB2, SPON1, MAP3K6, KNL1, S1PR3, CBX5, SEC24D, BCAT1, MOXD1, SPDEF, KIF18A, TP53RK, ARFGEF3, ZNF367, MTA2, CDC25A, CARD6, ARFGEF2, VSIG2, HOXC6, TENT5A, DOCK8, KLK1, CASP2, BUB1, RPL22L1, TMEM47, COL3A1, RORC, PPP4R1, PRELID3B, TCEAL7, MIA3, AMFR, MIX23, RBP2, TMEM176A, TFF3, ST3GAL4, RAD18, SIRPA, PAK6, CD274, FLNA, DNA2, SPIN3, VAV2, ACOT8, MRAP2, PCMTD1, TNS1, PREP, FBXO32, BTN3A3, MUC4, ANO1, CXCL10, SFRP4, CDC42EP5, GMNN, TAGLN, VCAN, CDHR1, L1TD1, ZCCHC24, RASAL1, HIP1, CYP3A5, FARP1, GPSM2, CEP55, NT5E, DUSP4, PCLAF, PPP3R1, MLPH, CHN2, SLC5A6, LYSMD2, PPP1CB, BGN, AGPAT4, ASAP1, KRT7, IL1RN, SDC2, PRR15L, NR1D2, A1CF, CORO2A, AUTS2, SAPCD2, ARID3A, CRISPLD1, WWTR1, CEP68, TTI1, OIP5, KYNU, DYNC1LI2, SLC7A11, PCOLCE, KHDRBS3, PARD6B, RNLS, ADAM12, COLEC12, HPSE, TNRC6B, FERMT2, FOXO1, C2CD4A, BRI3BP, TIPIN, HYAL1, ASPHD2, TGFB1I1, STT3A, DPYSL3, SLC5A3, SOWAHA, COL8A1, GNE, SPATA18, MERTK, MUC2, CRYM, GALNT7, COL14A1, SSPN, MT1X, RETNLB, TIMP3, ADAMTS2, BAG4, KRT23, GRM8, RNF125, PDE4D, COL8A2, PLCL2, SLC7A8, STON1, HMGB2, LUM, NAA15, ZBTB20, LMO4, FRZB, LYZ, PDE5A, NPDC1, PRAP1, FERMT3, CYP1B1, COL1A2, COL6A3, SAR1A, RNF186, RAVER2, FOSL2, SLIT2, SRSF6, IL17RB, PROX1, NR3C2, SLC19A3, RBMS3, LY6E, CD9, C1orf174, DPM1, NXPE1, PIGU, CALD1, EREG, HSD17B6, CPS1, ALDH3A1, EPDR1, KIF11, CEP85L, KIF9, CTNNB1, PIK3AP1, NFIB, BIRC3, SPC25, CTTNBP2, APOL1, TPBG, LOX, FAM114A1, PCCA, PDE1A, STAT1, BRIP1, CKAP2L, NDN, SLC13A3, PKP2, RIMS3, RIIAD1, DUOX2, COL5A1, EFEMP1, RAP1GDS1, IGFBP5, RNF19B, CBFA2T3, ST6GALNAC1, HSPB8, EIF5A, PHLDB2, FAM3D, FBXL16, LIMA1, ZNF521, SESTD1, COL15A1, CENPM, SLC26A3, SYK, SKA1, PARPBP, TIMP2, PBK, PPP1R3C, SEMA5A, TWSG1, ANO9, C1S, PSMA7, ACE2, NME7, POLE2, CRIP1, TFAP2A, B3GNT6, SBSPON, B4GALT1, LCN2, NOX1, CEBPA, RRM2, SGK2, ODC1, SLC26A2, CDC7, PGCKA1, MAP1B, NOSTRIN, SLC1A1, DEPDC1B, NEK3, GLT8D2, CLDN11, BCAS1, FUT4, REG4, CPNE1, LBH, HNF4G, PTPRO, CDK1, PLCB4, THBS2, PLA2G12B, DEPDC1, SERPINB5, USP28, AGT, SYMPK, QPRT, MCUB, CTSK, FBXO21, CDKN3, RAP2A, ENPP3, PSIP1, CALML4, TFDP1, GPC6, RDX, RPS6KA2, MEIS1, THY1, ZNF652, CDT1, GGH, MYOF, DQX1, SCNN1A, UBE2C, MSRB3, ASPN, JAK2, TRNP1, EPHA4, RAB31, CCNB1, TGM2, SLC27A2, ATOH1, TYMS, MEIS2, DAPK1, SAMD9L, SGPL1, THBS1, RBMS1, SLC1A7, SDR16C5, TPM2, UGT8, GAS1, TMEM106B, SCG5, SERPINA1, ATP2A3, GNLY, PTGER4, LRRC31, CCDC80, SERPINF1, STRN3, FITM2, SIDT2, KIF15, ADRB1, SERPING1, MOGAT3, DUOXA2, GREM1, SGCE, TUBB2A, ZWINT, TINAG, MND1, HCAR3, QSOX1, HBS1L, SPARCL1, TIFA, VAV3, PDE4B, CBR3, NUFIP1, FABP6, ANKH, SHROOM2, CAPN9, RNF43, APOBEC1, PRR15, AOC3, SSR3, RHOF, ZNF232, RARRES2, CFD, ITCH, HDGFL3, SCGB2A1, MMP2, GSN, CCNB2, MB, PTCH1, CD55, MFAP2, PBX1, CREB3L1, ATP8B1, ASCL2, PTGIS, SAMD4B, KMT5A, KRTCAP3, PCDH7, FZD5, C8orf33, HUNK, AQP3, PDLIM3, MN1, ZBTB7C, IL15, SACK1F, TOM1L1, HOPX, ZNF514, LMOD1, NFS1, CCNA2, C12orf57, PGGT1B, POFUT1, HJURP
